Paper: PMC7854681 (part 4 of 5)
Source: Rummagene, which extracts columns of genes from supplementary tables. Genes are given as human symbols even where the study used another organism, and not in the table's order.

Column: 41421_2020_238_MOESM2_ESM.xlsx-Pre-VS-PostE-Unnamed_3
Caption: and 1147 genes were downregulated in pig and human/monkey, respectively (Fig. 3c; Supplementary Table **S1**)  Supplementary Table S1
Genes (1171): AADAT, AASS, ABCA7, ABCC1, ABCC4, ABCC8, ABI3BP, ACAD8, ACADSB, ACER3, ACP2, ACTR1B, ACVR2B, ACYP2, ADAM15, ADAM2, ADAM22, ADAM23, ADAM33, ADAM8, ADAMTS1, ADAMTS12, ADAMTS15, ADAMTS16, ADAMTS17, ADAMTS18, ADAMTS20, ADAMTS5, ADAMTS7, ADCY5, ADD2, ADRA2C, ADRB1, ADRB3, AEBP1, AFP, AGRN, AHNAK2, AIDA, AIF1L, AIG1, AIPL1, AJAP1, AK5, AKAP5, AKAP8L, AKIRIN1, AKNA, AKT2, AKTIP, ALDH1B1, ALDH4A1, ALDH5A1, AMMECR1, ANAPC11, ANGPT4, ANGPTL2, ANGPTL6, ANKRD13B, ANKRD24, ANKRD35, ANKRD52, ANXA10, APCDD1, APEX2, APPL2, ARAP1, ARC, ARHGAP23, ARHGEF10L, ARHGEF11, ARHGEF19, ARHGEF6, ARK2C, ARL8A, ARMC6, ARMC9, ARV1, ASB1, ASB16, ASS1, ATF3, ATF5, ATP10D, ATP13A1, ATP13A3, ATP2A3, ATP6V0E2, ATP8A1, ATP8A2, ATP8B3, AUTS2, AXIN2, B3GAT1, B3GNT5, B3GNT7, BAALC, BACH2, BAIAP2L2, BAZ2A, BBS10, BBS9, BCAR1, BCKDHB, BCL11A, BCL11B, BCL2, BCL2A1, BCL2L2, BCL6B, BCL7C, BCR, BDH1, BDH2, BEND7, BFSP2, BICC1, BID, BMAL2, BMP1, BMP4, BNC2, BPHL, BRI3, BTBD2, BTN2A2, BUB1, CA10, CA12, CA7, CA9, CACNA1A, CACNA1E, CACNA1H, CACNA2D2, CAD, CAMK1D, CANT1, CAPN9, CAPS2, CAPSL, CATSPERG, CAVIN3, CAVIN4, CBLC, CBLN1, CBS, CCBE1, CCDC125, CCDC149, CCDC152, CCDC43, CCDC78, CCDC88C, CCKAR, CCL26, CCNF, CCR7, CD274, CD40, CD47, CD81, CD82, CD8B, CDC14B, CDC25B, CDC42EP1, CDH7, CDK2, CDK2AP2, CDKN1B, CDR2L, CELSR3, CENPB, CERK, CGA, CGN, CHAC1, CHAF1A, CHD5, CHERP, CHGB, CHKA, CHMP4B, CHRDL1, CHRND, CHST1, CHST8, CIMIP2A, CITED2, CLASP1, CLCN4, CLCN7, CLDN19, CLEC1A, CLEC4G, CLIP2, CNTN4, COL12A1, COL27A1, COL4A1, COL4A2, COL4A4, COL5A1, COPS7B, CORO2A, COTL1, CP, CPAMD8, CPNE5, CPNE9, CPT2, CRABP2, CRACD, CREB5, CRISPLD1, CRLF1, CROCC, CRTC3, CRYM, CSAD, CSF3R, CSNK1G2, CSPG5, CSRNP3, CSTF2T, CTNNB1, CTNND2, CTRL, CTSC, CTSF, CTTNBP2, CXCR5, CYGB, DAB1, DAB2IP, DACT3, DAPK3, DBNDD1, DCAF15, DCHS1, DCLK2, DCLK3, DDAH1, DDX51, DEF6, DEGS2, DENND1C, DGKZ, DHCR7, DHODH, DHX37, DLGAP3, DLK1, DLL3, DMD, DMKN, DMRTB1, DNAH7, DNAJA4, DNAJC18, DNAL4, DNASE1, DNASE2, DNM1, DNMT3A, DOCK10, DOCK2, DOK1, DPF1, DRC11, DRD3, DRD5, DSTYK, DTX3L, DUSP16, DUSP22, DUSP26, DYDC2, DYNLL2, E2F8, EBF1, EDEM1, EDIL3, EEFSEC, EFHB, EFNA5, EFNB3, EGFL6, EGR1, EGR2, ELAPOR1, ELAVL4, EML1, EMX2, ENPP2, ENPP5, EPAS1, EPDR1, EPHA2, EPHB3, EPHX3, EPS8, EPS8L1, ERAP1, ERAP2, ERBB2, ERBB3, EVC2, EXD3, EXOC2, F2R, FA2H, FABP4, FAM124A, FAM131B, FAM131C, FAM177A1, FAM20C, FAM43A, FAM78B, FAM89A, FANCF, FAR1, FAT3, FBLIM1, FBLN2, FBN1, FBN3, FBXL16, FBXL5, FBXL7, FBXO2, FBXO41, FBXO46, FCGRT, FCHO1, FDXR, FECH, FEM1A, FERMT3, FGF2, FGF20, FGF9, FGFR4, FHIP2B, FHL2, FKBP11, FKBP1B, FKBP9, FLNC, FLOT2, FLVCR2, FMN2, FMNL3, FN1, FNDC3A, FNDC4, FNIP1, FOXO4, FOXP2, FOXP3, FOXP4, FRAS1, FREM1, FRMD3, FRMD5, FUT1, FYN, FZD1, FZD3, FZD7, FZR1, GAA, GABRA3, GABRB3, GAL3ST3, GALNT17, GALNT2, GATM, GCA, GCK, GCM1, GCNT1, GCNT2, GDAP1, GDF7, GEMIN4, GGA1, GIP, GJA5, GLI2, GLI3, GLIPR1L1, GLIS2, GNAL, GNB3, GNB4, GNE, GNG11, GNG12, GNG7, GNS, GOLM1, GPAT2, GPC1, GPC2, GPR137, GPR143, GPR153, GPR162, GPR176, GPR19, GPR63, GPRIN2, GPSM1, GPSM3, GRAMD2A, GRB14, GRHL1, GRIA1, GRID2, GRIN2A, GRIN2D, GRIN3B, GRIP1, GRK5, GRM6, GRM7, GSDME, GSE1, GSTM1, GSTO2, GULP1, HAP1, HAPLN1, HAPLN4, HAS3, HDAC5, HDAC7, HEPH, HEY2, HGF, HIF3A, HINT2, HIP1R, HIPK2, HLX, HMG20B, HMGA2, HMGN4, HNF4G, HNRNPUL2, HOXB2, HPN, HSD17B14, HSPA12B, HSPA13, HSPB2, HTR7, IDO2, IDS, IER3, IFI30, IGF1R, IGF2R, IGFBP3, IGSF1, IL10RA, IL13RA2, IL1R1, IL1RAP, ILDR2, INHBA, INPP5F, INTS9, IQCK, IQSEC2, IRAK1BP1, IRAK3, IRF2, IRF8, IRF9, IRGQ, IRS1, IRS4, IRX2, IRX4, ITGA5, ITGA7, ITGAV, ITM2C, ITPR2, ITPRIPL2, JAM2, JARID2, JMJD1C, JPH3, JUN, KCNA7, KCNAB3, KCNC2, KCND1, KCNG3, KCNH7, KCNJ11, KCNJ12, KCNJ2, KCNK5, KCNK6, KCNN2, KCNN4, KCNQ3, KCNS3, KCTD3, KCTD8, KDM4B, KIF13A, KIF18B, KIRREL1, KLF1, KLF12, KLF15, KLHL3, KLK10, KLK13, KRABD3, KRCC1, KREMEN2, KRT23, KRT80, LAD1, LAMA2, LAMB2, LAYN, LCMT1, LDB3, LDHD, LEMD2, LFNG, LGI2, LGI4, LHFPL2, LIFR, LILRA5, LILRB3, LIN7B, LINGO1, LINGO4, LIPA, LIPG, LIX1, LMTK3, LOXL1, LPCAT1, LPL, LRATD1, LRFN5, LRP3, LRP8, LRRC20, LRRC45, LRRC56, LRRC8B, LRRC8C, LRRC8D, LRRIQ1, LSR, LTBP1, LTBR, LUZP4, LYL1, LYPD6, LYPLA2, MALL, MAMDC2, MAMSTR, MAN1C1, MAN2C1, MAP1A, MAP1S, MAP2K2, MAP2K7, MAP4K4, MAP7D1, MAPK8IP3, MAPKAPK2, MAPKAPK3, MARCKSL1, MARK1, MAST1, MATN2, MATN3, MBNL2, MBOAT1, MBTD1, MC5R, MCCC2, MCHR1, MDK, MDM2, MED15, MED25, MEGF6, MEOX2, METRNL, METTL5, MEX3A, MFHAS1, MGAT3, MGAT4C, MGST1, MKNK2, MLKL, MLLT1, MLLT3, MLLT6, MMEL1, MMP16, MMP25, MN1, MOGAT1, MORN1, MORN4, MPP1, MPP4, MSI2, MSRA, MSRB2, MSRB3, MUC15, MXD1, MYCT1, MYH10, MYH14, MYL9, MYLIP, MYO7A, MYO9B, MYOCD, MYOZ1, MYOZ3, MYRIP, NAB1, NACAD, NAIF1, NAV3, NCDN, NCOR2, NEBL, NEDD4, NEK8, NEO1, NET1, NEU3, NEUROD2, NFATC4, NFKB1, NHS, NHSL2, NHSL3, NIBAN2, NINJ1, NIPAL1, NKAIN1, NLGN1, NOMO1, NOS1, NOTCH3, NOVA1, NPAS3, NPFFR2, NPR1, NPR2, NPTX2, NPY, NPY2R, NQO2, NR2C2AP, NR2F2, NR2F6, NRM, NRN1L, NRP1, NRXN1, NRXN3, NTRK3, NTS, NUAK1, NUCB2, NUDT11, NUDT17, OBSL1, OCIAD2, OCLN, ODAD1, OGFR, ONECUT1, OPHN1, OPTN, OSBPL10, OVOL1, PADI2, PAFAH1B3, PAIP2B, PALM3, PAMR1, PANX1, PAPPA, PARG, PARP9, PAWR, PCBP4, PCDH19, PCK2, PCOLCE, PCSK1, PCSK7, PCYOX1L, PDE11A, PDE2A, PDE3B, PDE9A, PDLIM3, PDLIM5, PELI2, PER3, PGF, PHACTR1, PHF19, PHGDH, PHLPP1, PHYH, PHYHD1, PIGR, PIH1D1, PIK3AP1, PIK3C2B, PIK3CB, PIP5KL1, PITPNC1, PITPNM1, PIWIL1, PIWIL2, PLA2R1, PLCB1, PLCD3, PLCL2, PLD3, PLEK, PLEKHG2, PLEKHG4B, PLEKHH3, PLEKHO2, PLK2, PLXNA3, PLXNB1, PMAIP1, PNLDC1, PNMT, PNPLA2, PNRC2, POGLUT2, POT1, PPAN, PPIL4, PPL, PPM1E, PPM1H, PPM1K, PPP1R13L, PPP1R16A, PPP1R16B, PPP1R1B, PPP1R9B, PPP2R2B, PRAF2, PRDM14, PREP, PREX2, PRKAR1B, PRKCB, PRKCE, PRKCG, PRKCH, PRKCQ, PROCA1, PRR12, PRR16, PRR19, PRR9, PRRG3, PRRX2, PRSS21, PSEN2, PTCH1, PTCH2, PTH1R, PTPN14, PTPN23, PTPRK, PTPRN, PTPRT, PTPRU, PTPRZ1, PURA, PUSL1, PWWP2B, RAB11FIP5, RAB15, RAB27A, RAB27B, RAB31, RAB3B, RAB3D, RAB40C, RAB9B, RALB, RALGPS1, RAMP1, RASA4, RASAL1, RASD2, RASEF, RASGEF1A, RASIP1, RASSF6, RBMS2, RBMS3, RBPJ, RCBTB2, RECK, RFLNB, RGL3, RGS16, RHBDD3, RHOF, RHOQ, RHOV, RILP, RIMBP2, RIMKLA, RIMS4, RIPOR3, RIT1, RNF122, RNF157, RNF175, RNF213, RNF217, RNF220, RNF40, RNF41, RP2, RPAP1, RTL6, RTN2, RTN4RL2, RTTN, RUNX1T1, RUVBL2, S100A13, S1PR3, SACK1H, SALL1, SALL3, SAMD14, SAMD4A, SAT2, SATB1, SBK1, SBNO2, SCARA3, SCARB1, SCIN, SCLT1, SCN2A, SCN5A, SCN8A, SCNN1A, SDC1, SDC3, SEC22C, SELENON, SEMA3A, SEMA4C, SEMA4D, SEMA6B, SEMA6D, SEMA7A, SERGEF, SERINC2, SERPINB3, SERPINB4, SERPINE2, SERPINH1, SFI1, SFMBT2, SFT2D3, SGCE, SGPP1, SH2B2, SH2D2A, SH2D3C, SH2D5, SH3BP1, SH3BP2, SH3GL1, SH3PXD2B, SH3TC2, SHANK1, SHANK2, SHC1, SHISAL1, SIAH2, SIN3B, SIPA1L1, SIX4, SLC12A1, SLC12A9, SLC15A3, SLC16A10, SLC16A11, SLC16A2, SLC17A9, SLC22A23, SLC26A8, SLC29A3, SLC2A1, SLC2A10, SLC30A4, SLC35D2, SLC38A2, SLC38A4, SLC38A5, SLC40A1, SLC4A3, SLC4A8, SLC5A7, SLC5A8, SLC67A1, SLC6A11, SLC6A3, SLC7A1, SLC7A3, SLCO4A1, SLITRK2, SLITRK3, SLITRK4, SLITRK5, SMAGP, SMG5, SMPD3, SMPDL3B, SMS, SMTNL1, SNAPC2, SNCA, SNCAIP, SOBP, SOCS6, SORD, SOX21, SP6, SPEG, SPIB, SPIRE1, SPN, SPOCK2, SPRY1, SRC, SREBF1, SSB, ST3GAL1, ST3GAL5, ST6GALNAC3, ST6GALNAC4, ST8SIA1, ST8SIA4, ST8SIA5, ST8SIA6, STAC, STAC2, STAR, STARD4, STAT6, STC1, STIM2, STK11, STK32B, STOML3, STON2, STOX2, STX10, STX1B, SULT2B1, SUOX, SUSD5, SV2A, SVIL, SYMPK, SYN1, SYNGAP1, SYNGR1, SYPL2, SYT1, SYT17, SYT3, SYT7, TAF15, TAFA3, TANC2, TBC1D16, TBKBP1, TBL3, TBX15, TCF3, TCF7L2, TEAD3, TENT5D, TERF1, TEX10, TEX15, TFAP2C, TGFBR2, TGM2, TGM7, THAP10, THAP5, THBS2, THOC6, THSD7B, TIMP1, TIMP3, TIMP4, TINAGL1, TJP3, TLCD3A, TLCD3B, TLE2, TLR10, TM4SF18, TMC6, TMCC2, TMEM145, TMEM14A, TMEM176A, TMEM200A, TMEM205, TMEM216, TMEM42, TMEM44, TMEM95, TMPRSS11B, TMPRSS3, TMUB1, TMX1, TNFRSF10A, TNFRSF12A, TNFRSF1B, TNFRSF8, TOMM20L, TOP2A, TP53BP1, TPI1, TRAF1, TREM1, TREML2, TRERF1, TRHDE, TRIB1, TRIM21, TRIM54, TRIM58, TRIO, TRO, TRPC3, TRPV2, TSC22D1, TSPAN33, TSPAN4, TSPAN6, TSPYL2, TTC16, TTC21B, TTC7B, TTPA, TTYH1, TUB, UBE2L6, UCMA, UNC119B, UNC5B, UNC5D, UPK3B, UPRT, USF1, USP18, USP20, USP32, USP40, USP5, UST, UTP3, UTRN, UTS2, VANGL2, VASH2, VEGFA, VEGFB, VGLL3, VGLL4, VIPR2, VPS37C, VTCN1, VWCE, WDR18, WDR62, WDR86, WEE1, WIF1, WNT5A, WSCD1, WWP2, XPO6, XPR1, XRCC2, YPEL3, ZAR1, ZBTB17, ZBTB3, ZBTB4, ZC3H7B, ZC3HAV1, ZC4H2, ZCCHC24, ZCCHC3, ZDHHC19, ZDHHC2, ZDHHC8, ZFHX2, ZFP36L1, ZFP42, ZFTRAF1, ZHX2, ZIC3, ZMAT4, ZMYM5, ZNF181, ZNF205, ZNF208, ZNF219, ZNF22, ZNF385B, ZNF462, ZNF48, ZNF496, ZNF512, ZNF512B, ZNF521, ZNF536, ZNF589, ZNF613, ZNF628, ZNF697, ZNF740, ZNF770, ZNF777, ZNF786, ZNRF1, ZSWIM7

Column: 41421_2020_238_MOESM2_ESM.xlsx-Pre-VS-PostE-Unnamed_4
Caption: and 1147 genes were downregulated in pig and human/monkey, respectively (Fig. 3c; Supplementary Table **S1**)  Supplementary Table S1
Genes (1144): A4GALT, AADACL3, AARD, ABCA4, ABCB10, ACBD6, ACE2, ACER2, ACOX2, ACSL3, ACSM3, ACSS2, ACTL8, ACVRL1, ADAMTS1, ADAMTSL4, ADAMTSL5, ADAP1, ADAP2, AFAP1, AFAP1L1, AGK, AGPAT3, AGR2, AHNAK2, AIFM2, AKAP8, ALAD, ALDH9A1, ALG14, ALKBH8, ALOX5AP, AMOT, ANG, ANKRD1, ANKRD13A, ANKRD13C, ANKRD26, ANKRD29, ANKRD33B, ANKS1A, ANO6, ANP32B, ANPEP, ANTXR2, ANXA1, ANXA2, ANXA8, ANXA9, AP1S1, AP3B2, AP3M2, APOBEC1, APOO, APPBP2, AQP10, ARFGAP3, ARGFX, ARHGAP18, ARK2C, ARL11, ARL4C, ARMC2, ARMC3, ARMC7, ARRDC3, ARRDC4, ARRDC5, ARSK, ARSL, ASAH1, ASAP2, ASB2, ASB8, ASB9, ATG16L1, ATG4A, ATG5, ATG9A, ATP12A, ATP5F1E, ATP5MC3, ATP5ME, ATP5PB, ATP5PF, ATP6V0D2, ATP8A2, ATP8B2, AUH, AUTS2, BAALC, BATF2, BATF3, BCL3, BCL7A, BCORL1, BICD2, BLOC1S2, BMP6, BPNT2, BRWD3, BSPRY, BTBD8, BTG2, BTK, BTLA, BUD23, BZW2, C1QBP, C1QTNF12, C1QTNF6, C1QTNF9, CA1, CACNA1D, CACNB3, CADM1, CALHM3, CALML4, CAMK1, CASP7, CASQ1, CATSPERG, CAVIN2, CBFA2T2, CBR3, CBR4, CCDC34, CCDC42, CCDC50, CCDC71, CCNI2, CCR10, CCR8, CD177, CD180, CD300LB, CD53, CD55, CD58, CD6, CD80, CDAN1, CDC25B, CDC42SE2, CDH11, CDH5, CDKN2AIP, CDKN3, CDX1, CDX2, CDYL2, CENPM, CENPO, CENPV, CEP290, CERKL, CFB, CGNL1, CHCHD7, CHD7, CHDH, CHPT1, CHST12, CIB1, CISD3, CISH, CLC, CLCA1, CLDN10, CLDN19, CLEC4A, CLEC4D, CLEC7A, CLN5, CLPS, CNGA1, CNGA3, CNGB3, CNKSR3, CNPY1, CNR2, CNTN2, CNTN6, CNTNAP5, CNTROB, COL17A1, COL23A1, COL28A1, COL4A4, COL4A5, COL4A6, COLEC12, COMMD8, COQ3, CORO1C, CPA2, CPEB2, CPEB4, CPN1, CPN2, CPNE3, CRADD, CRBN, CRISPLD2, CRY2, CRYZL1, CSMD3, CSN1S1, CTDSP1, CTSB, CTSH, CTSZ, CUL4B, DALRD3, DAPK1, DCDC2, DCLRE1A, DCLRE1B, DDB2, DDHD1, DDIT4L, DDN, DDX59, DECR2, DEFB1, DENND1B, DENND4A, DGAT2, DGCR6, DHFR, DHPS, DICER1, DIRAS3, DKK1, DLAT, DLC1, DLG3, DLGAP1, DLL4, DLX3, DLX6, DMBX1, DMRT1, DMRT3, DMXL1, DMXL2, DNAAF4, DNAH3, DNAI2, DNAI7, DNAJC15, DNAJC21, DNAJC22, DNMT3L, DOP1A, DPRX, DPY19L1, DSC1, DSEL, DSG4, DSN1, DSP, DUS4L, DUSP1, DUSP5, DUSP7, DUXA, DYNLT2B, DYRK4, DZIP1L, EAF2, ECHDC1, ECM2, EDA2R, EDEM1, EDN3, EFNA4, EFNB2, EFR3A, EID1, EIF1B, EIF2B1, ELAC2, ELF1, ELF4, ELK3, ELMOD1, ELOVL7, EME1, EMILIN2, EMP1, EMP2, EN2, ENDOD1, ENOX2, ENPEP, ENPP4, ENSA, ENTPD5, ENTR1, ENTREP2, EPB41L4A, EPO, ERC1, ERCC1, ERGIC1, ESAM, ETFDH, ETFRF1, ETV2, EVX1, EXOC1, EXOC6, EXOSC8, EXOSC9, EXPH5, F13B, F8, FABP1, FABP5, FABP6, FADS3, FAM149A, FAM174A, FAM185A, FANCM, FAT1, FBP2, FBXL14, FBXO10, FBXO45, FBXO48, FCGR2B, FER, FERMT2, FGD3, FGF1, FGF18, FHOD3, FKBP6, FLT1, FMN1, FMR1NB, FNBP1, FOXA2, FOXC1, FOXN2, FOXO1, FOXP4, FOXR1, FRA10AC1, FRMD4B, FRMD6, FRRS1, FSIP2, FXYD3, FYN, FZD4, GABBR2, GABRB2, GABRG3, GADD45B, GADD45G, GALK1, GALK2, GALNT6, GALNT7, GALNT9, GAN, GAR1, GARIN1A, GAS2L1, GAS6, GAST, GCNA, GDAP2, GDPD5, GFPT1, GFRA3, GINS2, GIPC2, GLB1L3, GLI3, GLRA2, GLRX5, GMPPB, GNA15, GNPNAT1, GNRH1, GOSR2, GPHA2, GPR155, GPR160, GPR17, GPR18, GPR82, GPRC5A, GPX2, GRAMD1C, GRAMD4, GREM2, GRIP2, GRPEL1, GSDMD, GTF2A2, GTF2H5, GTPBP2, GUF1, HACL1, HAND1, HAP1, HARBI1, HAUS3, HAVCR2, HAX1, HBEGF, HCFC2, HECW1, HEG1, HERC3, HERC6, HES6, HEY1, HHAT, HHEX, HIC2, HMOX2, HNMT, HOMER2, HOXB9, HOXC10, HOXC13, HOXC6, HOXC8, HPGD, HPRT1, HS3ST4, HSD17B1, HSD17B11, HSF2, HSH2D, HSPA12A, HSPB3, HSPE1, HTR3A, HTR5A, HTRA2, HYAL1, IBTK, ICOSLG, IER3, IFI27L2, IFRD2, IFT20, IFT88, IGFBP6, IK, IL12B, IL17F, IL17RB, IL1B, IL1R1, IL1R2, IL22RA1, IL2RG, IL6, IMMP1L, INPP4A, INPP5D, INSIG1, IRAK4, IRF6, ITFG2, ITGA11, ITGA3, ITGB7, ITIH5, ITLN1, ITPKA, ITPKC, JAK3, JAM2, JDP2, JUP, KANK3, KCNG1, KCNJ6, KCNRG, KCNS3, KCTD21, KCTD5, KCTD6, KDM4D, KDM6B, KIAA0513, KIAA1614, KIF13B, KIF19, KIF24, KIF26B, KIFAP3, KIFC1, KIFC2, KIRREL2, KLF11, KLF13, KLF2, KLF8, KLHL15, KLHL26, KLHL27, KLHL3, KLRG2, KMO, KRAS, KRT18, KRT8, L2HGDH, LACTB, LAG3, LAMA1, LAMA3, LAMA4, LAMC1, LAMC2, LAYN, LBP, LCORL, LEFTY1, LEP, LETM1, LGALS4, LGR5, LHFPL5, LHPP, LHX2, LIF, LIG3, LILRB5, LIM2, LIMCH1, LLGL2, LMBRD2, LMX1B, LNP1, LOXL4, LPAR3, LPCAT4, LPIN2, LRGUK, LRIT1, LRIT2, LRRC1, LRRC25, LRRC37A, LRRC66, LRRCC1, LRRFIP2, LRWD1, LSM11, LSM6, LTBR, LTF, LY6G5B, LY6G6C, LYN, LYPD6, LYPD6B, LYRM1, LYRM2, LYSMD4, MAML3, MAMLD1, MANEA, MAP3K13, MAP3K6, MAP7D2, MARVELD2, MATCAP2, MBD2, MCAT, MCF2L2, MED30, MEF2D, MEIG1, MESP2, MFHAS1, MGAT5B, MGLL, MICAL1, MICB, MITF, MKNK1, MORC3, MORC4, MORN2, MOSPD2, MPEG1, MRO, MRPL20, MRPL22, MRPL39, MRPL40, MRPS18C, MRPS7, MSRB2, MSTO1, MSX2, MTA2, MTBP, MTMR14, MTMR6, MUC13, MUC21, MYADM, MYCN, MYL10, MYL7, MYL9, MYLIP, MYO18B, MYO3B, MYO5B, MYO5C, MYOM3, NAGLU, NAGPA, NANP, NAP1L3, NCAM1, NDFIP1, NDRG1, NDUFA1, NDUFA8, NDUFB3, NEIL3, NEK6, NEK7, NFIL3, NGEF, NGLY1, NHLRC3, NHSL1, NID2, NIPSNAP2, NIPSNAP3A, NKD2, NKIRAS1, NKRF, NLRC5, NLRP9, NMI, NMNAT2, NMS, NMT2, NNT, NOC2L, NODAL, NOL12, NOP14, NOS3, NPL, NPPB, NPTX1, NR1D2, NRG1, NSMCE1, NT5DC1, NTAQ1, NTN1, NUBPL, OCA2, ODAM, OFD1, OLFM4, OLFML1, OOEP, OSBP2, OSBPL11, OSBPL2, OSR2, OXSM, P2RX6, PABPC1L, PACRGL, PADI3, PAGE4, PALLD, PALM2AKAP2, PCBD1, PCBD2, PCGF5, PCMTD1, PCSK6, PCYT1A, PDCD2L, PDCD6, PDCD7, PDE12, PDE6D, PDHA1, PDHB, PDIA3, PDLIM1, PDP2, PDSS2, PDZD2, PEX11A, PEX12, PEX13, PEX5, PGM2L1, PHLPP2, PI16, PIGX, PIH1D2, PIK3CB, PIK3CG, PIK3IP1, PIK3R6, PISD, PKD1L2, PLA2G10, PLAUR, PLCE1, PLEKHA8, PLEKHH3, PLEKHM3, PLK2, PLLP, PLS1, PLSCR4, PMAIP1, PMS2, POGLUT3, POLE2, POLH, POP4, POU4F1, PPARA, PPARG, PPCS, PPIB, PPIC, PPP1CA, PPP1R13L, PPP1R14D, PPP2R2B, PPP2R5B, PPTC7, PRCP, PRDM4, PRDM6, PREX1, PRF1, PRICKLE1, PRIMA1, PRMT5, PRNP, PRPF18, PRPS1, PRSS16, PRSS23, PSMC3IP, PSMD10, PSMD5, PSORS1C2, PTGFRN, PTGR1, PTPN22, PTPRJ, PTPRM, PTRH1, PUS10, PUS3, PXN, PYGO1, QPCT, R3HDM2, RAB11FIP1, RAB11FIP4, RAB1A, RAB33A, RAB37, RAB3A, RAB3IL1, RABGGTB, RABIF, RABL3, RAC2, RACGAP1, RAD51C, RAMAC, RAP2B, RASGRP1, RCN1, RCOR1, RCOR3, RCSD1, RD3, RDM1, REEP1, RER1, RET, RETSAT, RFPL4A, RFPL4B, RGR, RGS2, RGS20, RHOV, RIF1, RIMS3, RIN2, RIOK2, RIPK3, RIPK4, RMND1, RNASEL, RNF113A, RNF123, RNF125, RNF135, RNF168, RNF169, RNF186, RNF39, RNFT2, RNMT, RP9, RPA3, RPL22L1, RPL26L1, RPP25, RPP40, RPS6KA3, RPS6KA5, RPUSD3, RREB1, RRM1, RRM2B, RTKN, RUFY3, S100A10, S100A13, S100A6, S100Z, SAMD11, SARDH, SATB2, SBDS, SCARA5, SCD, SCGB1A1, SCLY, SCNN1A, SCPEP1, SCUBE2, SDSL, SEC23B, SEC24B, SEC31B, SELENOK, SEMA4B, SENP3, SERAC1, SERPINB7, SERPINF1, SETD3, SFMBT1, SFT2D1, SFTPD, SFXN4, SGPP1, SGTB, SH2D5, SH3PXD2A, SHB, SHMT1, SHROOM3, SIK2, SIPA1L2, SIRT5, SKA1, SLC12A3, SLC14A2, SLC15A2, SLC16A12, SLC16A13, SLC16A9, SLC1A1, SLC1A3, SLC22A5, SLC25A12, SLC25A15, SLC25A16, SLC25A21, SLC25A23, SLC25A27, SLC25A28, SLC29A2, SLC2A3, SLC2A5, SLC30A2, SLC34A2, SLC35A1, SLC35A5, SLC35F5, SLC36A2, SLC38A8, SLC41A2, SLC43A2, SLC47A1, SLC4A5, SLC5A6, SLC67A1, SLC67A2, SLC6A14, SLC6A6, SLC7A4, SLCO2B1, SLCO4C1, SLK, SMAD3, SMAP2, SMCR8, SMTNL2, SNAP29, SNAPIN, SNRNP35, SNX14, SNX18, SNX24, SNX3, SNX7, SNX8, SOCS5, SOX21, SP140, SP6, SP7, SPAG9, SPATA22, SPC25, SPEN, SPINT1, SPIRE1, SPMAP2, SPON2, SPR, SPTY2D1, SRGN, SRRD, SRXN1, SSU72, ST6GALNAC3, STAP2, STARD13, STARD8, STAU2, STEAP3, STOM, STON1, STOX1, STRA6, STXBP5, SUCLA2, SULF2, SUZ12, SYN3, SYNE1, SYT2, SYTL4, TACC2, TAF1D, TAF4B, TAPBP, TBC1D12, TBC1D14, TBC1D30, TBC1D8, TBC1D9, TBCEL, TBK1, TBL1X, TBX19, TBX20, TCL1B, TCN1, TDRD5, TDRD7, TEK, TENT2, TENT4B, TERF2, TES, TET2, TFB2M, TFEB, TFRC, THAP9, THBS4, THOC3, THSD1, TICAM1, TIGD3, TJP2, TKTL1, TLE3, TLE6, TM2D1, TMCO4, TMEM144, TMEM154, TMEM160, TMEM164, TMEM168, TMEM176B, TMEM185A, TMEM218, TMEM38B, TMEM45B, TMEM50B, TMEM54, TMEM62, TMOD4, TMPPE, TMPRSS4, TMT1B, TNFAIP8, TNFRSF1A, TNFSF11, TNIP2, TNK2, TNS1, TOLLIP, TOMM5, TOP1MT, TOPBP1, TOR1AIP2, TOX2, TP53I3, TP53INP1, TP53INP2, TP63, TPK1, TPRG1, TPRKB, TPST2, TPTE2, TRAK1, TREML2, TRIM23, TRIM29, TRIM38, TRIM50, TRIM63, TRIML1, TRIP4, TRMT11, TRMT2B, TRPM6, TRPT1, TRPV2, TSFM, TSGA10IP, TSHZ1, TSHZ2, TSPAN18, TSPAN7, TTC12, TTC7A, TTL, TTLL9, TUBB2A, TUBB6, TULP4, TUT7, TWF1, TXNDC15, UAP1, UBD, UBOX5, UBR1, UBXN7, UCHL5, ULK4, UNC93A, UPP1, USP38, USP43, UTP14A, UVRAG, VAMP4, VANGL1, VARS2, VGLL1, VGLL4, VPS13C, VPS29, VWA5A, VWF, WARS2, WASHC3, WDR5, WDR55, WDR93, WDSUB1, WNT2B, WNT3A, WWC3, XIAP, ZBTB22, ZC3H12A, ZCCHC2, ZFAND2A, ZFP64, ZFYVE9, ZHX1, ZNF157, ZNF17, ZNF280B, ZNF331, ZNF335, ZNF382, ZNF385D, ZNF428, ZNF436, ZNF446, ZNF467, ZNF503, ZNF518B, ZNF524, ZNF555, ZNF596, ZNF597, ZNF641, ZNF665, ZNF703, ZNF704, ZNF75D, ZNF783, ZNF79, ZNF800

Column: 41421_2020_238_MOESM2_ESM.xlsx-PostE-VS-PostL-Pig-EPI
Caption: and 1147 genes were downregulated in pig and human/monkey, respectively (Fig. 3c; Supplementary Table **S1**)  Supplementary Table S1
Genes (302): AACS, ABHD12, ABHD4, ACP3, ACTR3B, ACVR2A, ADAM9, ADO, AGTR1, AIG1, AKTIP, ALOX5AP, AMDHD1, AMMECR1, AMOTL2, AMPH, ANGPT1, ANKRA2, ANKRD27, ANKRD37, APMAP, APOOL, ARHGDIB, ARL5A, ARRB2, ARRDC4, ASRGL1, ASTN1, ATF3, AVP, B3GNT5, BAALC, BATF3, BBS9, BCAS3, BMF, BMPER, BSDC1, CA14, CA8, CACNB4, CADM1, CADM3, CALCOCO1, CD83, CDH7, CEP72, CFL1, CHAC1, CHN1, CHRD, CITED1, CITED2, CLCN7, CLEC19A, CNIH2, CNTFR, CPNE4, CPSF7, CRIP3, CRKL, CSF3R, CTSF, CXCL12, DACH2, DAG1, DDAH2, DDB2, DDR1, DECR1, DLX1, DLX5, DPYSL2, DPYSL5, DYNLRB2, DYRK1B, EFNA1, EID1, EIF4EBP1, EMP2, EPOR, EPS8, ERBB3, FAM167A, FAM3C, FAM53C, FBXL20, FBXO17, FBXO25, FBXW8, FGF21, FGFR2, FLT1, FSCN1, FST, FUCA1, FUT1, FXYD3, GALNT12, GDF9, GDPD3, GKAP1, GMFB, GNG12, GPC6, GPR19, GPR63, GPR75, GPRC5B, GPT2, GRB10, GRB7, GRHL2, GRIK1, GRTP1, GSTM1, GULP1, HACE1, HCST, HDAC8, HES6, HNRNPA0, HPSE, HSD17B1, HSD17B8, HSDL1, IFNAR2, IFT25, IGFBP2, IGSF9, IKZF2, INSR, IPMK, IRS4, ISOC1, ITGAV, KCNK2, KCNMB4, KDELR3, KIAA0319L, KIF12, KIF3C, KLHL26, KLHL27, KLK8, LAMB2, LCN2, LFNG, LIPI, LMO4, LRATD2, LRP10, LRRC41, LRRC46, LRRFIP1, LTBP1, LTBR, MALT1, MANSC1, MAP2K1, MATCAP1, MIDN, MKX, MMD, MMP14, MSRA, MTHFD2, MYCBPAP, NAT14, NCAN, NFE2L1, NFE2L2, NLGN3, NNAT, NQO2, NRG4, NSG1, NTF3, NTRK2, NUAK2, NXNL2, NXPH2, OCLN, OPLAH, OSBPL11, OXR1, PAPOLG, PARD6G, PARP11, PAX8, PBLD, PCDH18, PCGF6, PCP4, PCTP, PCYOX1L, PDCD4, PDK1, PHGDH, PI4K2A, PKN3, PLXDC2, PON2, PPIC, PPP1R10, PPP2R5B, PRAP1, PSKH1, PTCD1, RAB25, RAB31, RAB33B, RAB39B, RAB4A, RALGPS1, RASGRP1, REEP3, RHBDD3, RHBDL2, RNF128, RNF26, RNF44, RP2, RPS6KA2, RPS6KA5, RTL6, RXYLT1, SAMD3, SATB1, SEMA4F, SEMA6A, SERINC1, SERPINE2, SETD3, SETD7, SFI1, SLC2A3, SLC30A2, SLC35A1, SLC35B2, SLC35F5, SLC35H1, SLC38A2, SLC44A5, SLC49A4, SLC6A9, SLC7A1, SLC7A11, SMG5, SPPL2A, SPRY4, SRC, SSH1, ST6GAL1, ST6GALNAC3, STRA6, STX2, SUFU, SULT2B1, SYNPR, SYVN1, TAC3, TAPBP, TBC1D22B, TBCK, TESK2, TFAP2C, THAP6, TIMD4, TLCD3B, TMEM154, TMEM17, TMEM25, TMEM38A, TMEM86A, TNFRSF17, TP53INP1, TRAF6, TRAM1, TRIB3, TRPM6, TSC22D3, TSEN34, TSPAN14, UNC93B1, USP10, USP22, VANGL2, VPS39, WEE1, XYLB, YPEL3, YPEL5, ZBTB2, ZBTB5, ZMYND11, ZMYND8, ZNF319, ZNF662, ZNF740, ZNF75D, ZSWIM7

Column: 41421_2020_238_MOESM2_ESM.xlsx-PostE-VS-PostL-Unnamed_1
Caption: and 1147 genes were downregulated in pig and human/monkey, respectively (Fig. 3c; Supplementary Table **S1**)  Supplementary Table S1
Genes (72): ABCD2, ACTC1, AGMAT, AGPAT3, ANXA1, ANXA4, APBB1IP, APOA2, APOBEC2, APOC3, AQP11, CBLN1, CBR3, CCL25, CD69, CDT1, CRYAB, CSKMT, DPPA4, DPYSL3, ELAVL3, EMP3, EPB41L4A, ETS1, FCRLB, FGF8, FILIP1L, FOLR1, FZD10, GATA4, GATA6, GDF3, GFRA2, GHSR, GPD1L, GTSF1, HOXD1, HSPA6, KCNJ8, KLHDC4, KLHL6, MGMT, MX1, MYL7, NIPAL1, NPPA, PAQR9, PGP, PPIF, PPM1K, RDH5, SDS, SIRT5, SLC25A4, SLC6A8, SPACA1, SST, STK35, SYCP3, SYT10, TAGLN, TBXT, TDRKH, TMEM88, TNIP3, TRIM34, UBE2J2, UPP1, VGLL1, WNT5A, WNT8A, ZC3HAV1

Column: 41421_2020_238_MOESM2_ESM.xlsx-PostE-VS-PostL-Human_Monkey-EPI
Caption: and 1147 genes were downregulated in pig and human/monkey, respectively (Fig. 3c; Supplementary Table **S1**)  Supplementary Table S1
Genes (864): ABCB6, ABCC2, ABCC9, ABHD12B, ABHD14B, ACBD6, ACHE, ACOT13, ACOT9, ACYP2, ADA2, ADAMTS12, ADAMTS18, ADAMTS19, ADAMTS7, AEBP1, AFAP1, AGA, AHNAK2, AJAP1, ALOX15B, AMOT, AMZ2, ANGPT4, ANGPTL4, ANKRD33B, ANKRD35, ANO1, ANXA1, ANXA4, AP1S2, APOA2, APOB, APOBEC2, AQP11, ARG1, ARHGAP18, ARHGAP30, ARHGEF19, ARID1B, ARK2C, ARMC7, ARMCX6, ARRDC3, ARSL, ASAP2, ASB2, ASS1, ATAD2B, ATP10D, ATP2A3, ATP2C2, ATP6V0A4, ATP6V0E2, ATP8A2, AVPR1A, AXL, AZI2, B3GALNT1, B3GALT1, BACE2, BAIAP2L2, BCAS4, BCL6, BCL9, BDH2, BEX1, BHLHE41, BID, BIK, BLNK, BLVRA, BMP4, BNIP3L, BPHL, BSN, BTN2A2, C1QTNF9, CA10, CA12, CACHD1, CACNA1A, CACNA1D, CACNA2D1, CACNA2D4, CAMK2N1, CAMTA1, CATSPERG, CAVIN4, CBLB, CBLC, CBLN1, CC2D2A, CCDC138, CCDC141, CCDC144A, CCDC39, CCDC82, CCL2, CCNI, CCR10, CCR7, CD40, CD70, CD74, CD93, CD96, CDC40, CDCA7L, CDH18, CDH2, CDH5, CDH6, CDKN2C, CDKN3, CELA1, CENPQ, CEP135, CEP290, CER1, CERCAM, CFAP263, CGA, CHD7, CHGB, CHP2, CHPT1, CHRM3, CHRNA2, CHST3, CLDN1, CLDND2, CLU, CLYBL, CMAS, CNMD, CNN1, CNRIP1, COG8, COL17A1, COL21A1, COL27A1, COL4A1, COL4A2, COL4A6, COL5A1, COL6A3, COMT, COQ3, COTL1, CP, CPAMD8, CPN1, CPNE2, CPNE5, CPXM1, CPZ, CRABP1, CRABP2, CREB3L1, CRELD2, CRIP2, CRISPLD1, CRLF1, CRY2, CSF2RB, CSGALNACT1, CSN1S1, CST3, CTNND2, CXCL16, CYRIA, CYTL1, CYYR1, DAGLA, DALRD3, DAPK1, DCAKD, DCLK3, DCTD, DDC, DDHD1, DDX19B, DEGS2, DENND5B, DHCR24, DHDH, DICER1, DIRAS1, DKK4, DLG3, DLK1, DLL1, DLX6, DMC1, DMD, DMKN, DNAH11, DNAH5, DOCK5, DOP1B, DPEP2, DPEP3, DRC10, DSE, DSG3, DSN1, DTX1, DUSP22, DYNC2LI1, EAF2, EBP, ECEL1, ECH1, ECHDC3, ECT2L, EDA2R, EEF2K, EEPD1, EFEMP1, EFHD2, EFNA5, EFS, EGFL6, EGFLAM, EGFR, EIF2AK2, ELF4, ELOVL2, ELOVL4, EMP3, ENDOD1, EOMES, EPAS1, EPB41L3, EPHX2, EPM2AIP1, EPN2, ERCC1, ERP27, ESAM, ESRRG, ETFDH, ETFRF1, ETS2, EVX1, EXOC6, EXTL2, F2R, FABP4, FADS2, FAM111A, FAM114A1, FAM131C, FAM149A, FAM20C, FAM43A, FAM81A, FANCF, FAR2, FARP1, FAT1, FAT3, FBLIM1, FBN3, FBP1, FBXL5, FBXO16, FBXO2, FBXO48, FCER1G, FDFT1, FDPS, FDX1, FGD3, FGF17, FGFRL1, FHL2, FIG4, FIGN, FKBP7, FN1, FOS, FOXA2, FREM1, FSIP1, FSTL3, FZD7, GABRA1, GABRD, GAD2, GAL3ST3, GAL3ST4, GALK2, GALNT2, GAMT, GBP1, GCA, GCNT1, GDAP1, GDAP2, GDF11, GDPD2, GEN1, GFPT2, GHDC, GJB7, GJC1, GLI3, GLIS1, GNG11, GNGT2, GOLGA1, GPR143, GPR155, GPR161, GPR176, GPR26, GPR85, GPRASP1, GPRIN2, GPX7, GREB1, GREM2, GRHL3, GRIA1, GRIP2, GSDME, GUCY1A2, H6PD, HACL1, HAND1, HARBI1, HAS2, HAS3, HBEGF, HDAC11, HDAC9, HECTD2, HEG1, HEPH, HEY1, HFM1, HHEX, HIF3A, HINT2, HIPK2, HMGA2, HMGCS2, HNMT, HORMAD2, HPX, HRH3, HSD11B2, HSF2, HSPA12A, HSPB2, HSPB8, HSPB9, HTR2C, HTR3A, HTRA1, HTRA4, ICAM3, ID2, IDH2, IDS, IFI27L2, IFRD2, IFT20, IFT57, IGDCC3, IGLON5, IGSF5, IKZF3, IL13RA1, INHA, INMT, INSIG1, IQCB1, ITGB5, ITIH5, ITM2A, ITM2B, ITPKC, ITPRIPL2, JAKMIP2, JPH1, JRKL, KANK4, KBTBD7, KCNH5, KCNN4, KCP, KCTD1, KCTD20, KDM5A, KHK, KIAA1549, KIAA1958, KIF21B, KIFAP3, KLB, KLHDC10, KLHL13, KLHL15, KLHL23, KLHL32, KLHL5, KLHL8, KRT23, KYNU, LAMA2, LAMB1, LAYN, LBX2, LCA5L, LCORL, LDLRAD2, LEP, LGALS2, LGI1, LGR5, LHB, LHPP, LIG3, LINGO1, LIPG, LNX1, LOXL1, LPAR3, LPCAT2, LPIN2, LPP, LRCH2, LRFN1, LRFN5, LRP2, LRP3, LRP5, LRRCC1, LRRTM2, LSAMP, LUZP4, LYG2, LYN, LYSMD4, LZTR1, MAGI1, MAMDC2, MAN1A2, MAP4K4, MAST4, MATCAP2, MBNL2, MBNL3, MCF2L2, MCTP2, MDFIC, MED12, MEX3A, MFAP5, MGAT4A, MGAT4C, MGMT, MGST1, MIA, MIXL1, MKRN3, MLXIPL, MMP25, MOSPD2, MPO, MSI1, MSI2, MTA1, MXI1, MYL9, MYLIP, MYO1E, MYO5B, NALF1, NAP1L3, NBEA, NCF4, NEB, NEBL, NES, NEURL2, NEXN, NFATC2, NHLRC3, NIBAN1, NID2, NIN, NIPSNAP3A, NKAIN4, NKRF, NLGN4X, NLRX1, NMNAT3, NOSTRIN, NPFF, NPFFR2, NPHP1, NPL, NPTX2, NPY, NQO1, NR1H3, NR2F2, NR6A1, NRP1, NSMCE1, NTAQ1, NTN4, NTN5, NUAK1, NUCB2, NUDT7, ODAD2, OFD1, OGN, OPHN1, ORAI2, OSBPL1A, OTUB2, OTX2, PABPC4L, PAFAH2, PAGE4, PALLD, PALM, PAMR1, PAPPA, PCBD1, PCDH15, PCDH8, PCSK9, PDE10A, PDE2A, PDE4C, PDE9A, PDGFRA, PDGFRL, PDIA3, PDZD2, PEG10, PELI2, PEX10, PGAP1, PGAP3, PHF14, PHLDB2, PHOSPHO1, PHYHIPL, PIGL, PIGM, PITX2, PKNOX2, PLA2G3, PLA2R1, PLAAT1, PLAC8, PLAU, PLAUR, PLCL2, PLEKHA5, PLEKHG1, PLEKHG4, PLXDC1, PLXNC1, PMAIP1, PNMT, PNPLA4, POGLUT3, POLD4, POLH, POSTN, POU2F3, PPFIBP1, PPIB, PPL, PPP1CA, PPP1R12B, PPP1R1B, PPP1R1C, PPP2R2B, PPP2R3A, PRDM5, PRELP, PRICKLE1, PRKAA2, PRKCA, PRKCH, PRR9, PRSS21, PRSS23, PTAFR, PTCH1, PTCH2, PTGER2, PTGER3, PTGFRN, PTGIS, PTGR2, PTPRN, PTPRT, PUS7, PYCARD, QPRT, QRFPR, RAB32, RAB3A, RAB3C, RABEP1, RABGAP1L, RAC2, RASAL1, RASGEF1B, RASL10B, RASL11B, RBP1, RBP4, RCAN3, RECK, RENBP, REV3L, RFTN1, RHBDL1, RHBDL3, RHOB, RHOD, RIMS1, RIMS3, RIOX2, RIPOR2, RLBP1, RMI1, RNF141, RNF169, RNF175, RNGTT, RPS6KA3, RSPO3, RTL8C, RTN1, RTN4R, RUMY1, RYR2, S100A14, S100A9, SALL2, SASH1, SAT1, SBK1, SCARA3, SCG5, SCIN, SCN3A, SCNN1B, SEC11C, SEC14L5, SEC22A, SEMA3A, SEMA3E, SEMA3F, SEMA5A, SEMA5B, SEMA6D, SERAC1, SERPINB7, SERPING1, SETBP1, SETDB2, SFRP1, SGPP1, SH3BGRL, SH3BP5, SHANK2, SHB, SHISAL2A, SHISAL2B, SHPRH, SIT1, SKA1, SLC12A8, SLC16A12, SLC16A9, SLC22A17, SLC25A16, SLC25A4, SLC26A11, SLC27A6, SLC29A3, SLC38A3, SLC38A5, SLC40A1, SLC43A1, SLC43A3, SLC4A7, SLC5A9, SLC6A1, SLC6A6, SLC7A3, SLC9A9, SLFN13, SLITRK4, SMPDL3B, SNX24, SNX29, SORBS2, SOS2, SOX10, SOX21, SOX4, SPAG16, SPATA20, SPATS2L, SPDYC, SPEG, SPIB, SPIN3, SPIRE2, SPOCK1, SPON2, SPRY1, SPSB4, SPTBN2, SQLE, SRD5A1, ST6GALNAC4, ST8SIA6, STAP2, STARD5, STK32B, STK33, STMN3, STOX2, STX6, SUPT3H, SVOPL, SYBU, SYDE1, SYN3, SYNGR1, SYT13, SYTL5, TACR3, TAGLN, TBC1D19, TBL1X, TBX1, TBX20, TCEAL3, TCEAL4, TCERG1L, TCL1B, TCN2, TDRD5, TEK, TET2, TEX14, TEX9, TFPI, TGFB1I1, TGFBI, TGM2, THSD4, THY1, TIFA, TIMP3, TLE2, TLR2, TMEM132B, TMEM168, TMEM184A, TMEM200A, TMEM45A, TMEM50B, TMEM8B, TMPRSS13, TMTC1, TMX3, TNFRSF1B, TNNI3, TNNT1, TNS1, TOM1L1, TOX, TPM2, TRAPPC6A, TREML2, TRIM23, TRIM29, TRIM9, TRPA1, TRPS1, TRPV2, TSHB, TSHZ2, TSHZ3, TSKU, TSPAN11, TSPAN7, TSPYL4, TTBK2, TTC21A, TTC22, TTC39B, TTR, TULP4, TXNDC16, UBE2R2, UCMA, UNC13A, UNC13D, UPK1A, UPK2, USP44, VANGL1, VASH2, VEGFD, VGLL3, VIM, VSTM2A, VTCN1, VTN, WDFY2, WDR35, WFDC2, WIPI1, WNT10B, WSCD2, WWC3, XKR8, ZC3H6, ZCCHC24, ZCCHC3, ZCWPW1, ZDHHC13, ZDHHC14, ZDHHC15, ZDHHC19, ZFP36, ZIC2, ZNF169, ZNF22, ZNF311, ZNF362, ZNF404, ZNF423, ZNF436, ZNF446, ZNF449, ZNF501, ZNF518B, ZNF597, ZNF608, ZNF613, ZNF672, ZNF79, ZSWIM5, ZXDB
